Source: Rummagene, which extracts columns of genes from supplementary tables. Genes are given as human symbols even where the study used another organism, and not in the table's order.

Genes (30): AARS2, ABHD5, ACAD9, ACADVL, ACTA1, ACTN2, AGL, AIP, ALPL, ANO5, ATPAF2, B4GALT1, BIN1, BSCL2, BUB3, CAPN3, CAV3, CCDC78, CFL2, CLN3, COA7, COL4A1, COL6A1, COL6A3, COQ2, COX14, COX6B1, CRYAB, D2HGDH, DAG1
Column: mmc1.docx-0-Gene

Genes (30): ABCC6, ACACA, ACAD8, AGK, ALG1, AMPD1, B3GALNT2, BAG3, BOLA3, CASQ1, CAV1, CDKN1C, CHCHD10, COA5, COA8, COG7, COL6A2, COX10, COX15, COX20, CPT2, CTNS, DCAF8, DES, DLD, DMD, DNAJB6, DOLK, DSP, POPDC1
Column: mmc1.docx-0-Gene_1

Genes (30): CRPPA, DSC2, DYSF, ELAC2, EMD, EYA4, FAH, FASTKD2, FHL1, FIG4, FKTN, FOS, FTO, GBE1, GJA5, GMPPB, GNPTAB, GPC4, GYG1, HADH, HAMP, HGSNAT, HNRNPA2B1, HRAS, IDH2, IL12B, JUP, KCNQ1, LAMA2, LARGE1
Column: mmc1.docx-0-Gene_2

Genes (30): EPG5, FAM111B, FHL2, FKBP14, FLAD1, FLNC, FOXRED1, FRG1, FXN, GATAD1, GCLC, GFER, GK, GNAS, GNS, GPC3, GYS1, HADHA, HCCS, HFE, HNRNPDL, HSD17B10, IDUA, INPP5K, ITGA7, KBTBD13, KLHL40, KLHL41, LAMA4, LDB3
Column: mmc1.docx-0-Gene_3

Genes (13): GLB1, GNE, GTPBP3, HACD1, HLA-B, HNRNPA1, HSPG2, IGF2, ISCU, JPH2, KCNH1, LAMP2, LIAS
Column: mmc1.docx-0-Gene_4

Paper: PMC11871439
